Paper: PMC6360506
Source: Rummagene, which extracts columns of genes from supplementary tables. Genes are given as human symbols even where the study used another organism, and not in the table's order.

Column: MOL2-13-376.nxml--Chemokines
Caption: Olink normalization into NPX values, and the analysis was performed in R environment. We log**2**  Rank correlations and increased (+) or decreased (−) protein levels in given BC subsets. B, B cells; DA, dendritic cells activated; DR, dendritic cells resting; MA, Mast cell activated; MØ, Macrophages; NKA, NK cells activated; NKR, NK cells resting; T4, CD4 naive; T4A, CD4 memory activated; T4R, CD4 memory resting; T8, T cells CD8; Tfh, follicular helper; Tgd, gamma delta; Th, T helper; Treg, regulatoryCCL2bCCL3bCCL4bCCL7CCL8bCCL13CCL17CCL19bCCL20CCL23CXCL1CXCL5CXCL8 (IL‐8)CXCL9bCXCL10bCXCL11bCXCL13bCXCL17CX3CL1CD markersCD4CD5CD8ACD27CD40CD40LCD48CD137 (TNFRSF9)CD160CD208 (LAMP3)CD244 (CD48L)CD229 (LY9)CD258 (TNFSF14)CD274 (PDL1)CD279 (PDCD1)CD358 (TNFRSF21)Other proteinsIL‐6IL‐18GZMAGZMBGZMHCA9FASLMMP12VEGFAANG2 (ANGPT2)ESM1PDGFBLYNTCL1AGAL9 (LGALS9)
Genes (37): CA9, CCL13, CCL17, CCL19, CCL2, CCL20, CCL23, CCL3, CCL4, CCL7, CCL8, CD160, CD27, CD4, CD40, CD40LG, CD48, CD5, CD8A, CX3CL1, CXCL1, CXCL10, CXCL11, CXCL13, CXCL17, CXCL5, CXCL9, ESM1, FASLG, GZMA, GZMB, GZMH, LYN, MMP12, PDGFB, TCL1A, VEGFA

Column: MOL2-13-376-s001.docx-3-Protein
Caption: from FNA needles was processed immediately. For complete information on all samples, see Tables **S1–S3**  Fig. S1. Heatmap representing a two‐dimensional hierarchical clustering performed on a correlation matrix using the protein expression profiles of all cancer patient samples, that is, comparing all cancer samples against each other. Fig. S2. Zoom‐in figure from Fig. 1b shows the chemokine rich cluster A. Fig. S3. Example cytology samples from two patients with multifocal HER2 and multifocal luminal A cancers. Table S1. Listing of all samples subjected to PEA and diagnosis by cytology (FNA material). Table S2. Benign samples. Table S3. Cancer samples from a total of 25 patients. Table S4. Top 22 CD8A correlated proteins with reference to additional analysis results (see 3.3 and 3.4). Table S5. PEA profiling of FNA samples reveals several significant (P<0.05) differences between samples from ER‐negative (HER2 + TNB) vs luminal A cases. Table S6. Proteins in the PEA panels used (for more information: www.olink.com)  Click here for additional data file
Genes (22): CCL4, CCL8, CD244, CD27, CD4, CD40, CD48, CD5, CD8A, CXCL10, CXCL11, CXCL9, FASLG, GZMA, GZMB, GZMH, LY9, LYN, NOS3, PGF, TNFRSF9, TNFSF14

Column: MOL2-13-376-s001.docx-5-Gene_name
Genes (168): ABL1, ADA, ADAM8, ADAMTS15, ADGRG1, ANGPT1, ANGPT2, ANXA1, AREG, ARG1, CA9, CASP8, CCL13, CCL17, CCL19, CCL2, CCL20, CCL23, CCL3, CCL4, CCL7, CCL8, CCN1, CCN4, CD160, CD207, CD244, CD27, CD274, CD28, CD4, CD40, CD40LG, CD48, CD5, CD70, CD83, CD8A, CDKN1A, CEACAM1, CEACAM5, CPE, CRNN, CRTAM, CSF1, CTSV, CX3CL1, CXCL1, CXCL10, CXCL11, CXCL12, CXCL13, CXCL17, CXCL5, CXCL8, CXCL9, DCN, DLL1, EBI3, EGF, EPHA2, ERBB2, ERBB3, ERBB4, ESM1, FADD, FCRLB, FGF2, FGFBP1, FLT4, FOLR1, FOLR3, FURIN, GPC1, GPNMB, GZMA, GZMB, GZMH, HGF, HMOX1, ICOSLG, IFNB1, IFNG, IFNGR1, IGF1R, IL10, IL12A, IL12B, IL12RB1, IL13, IL18, IL1A, IL2, IL21, IL33, IL4, IL5, IL6, IL7, ITGAV, ITGB5, KDR, KITLG, KLK11, KLK13, KLK14, KLK8, KLRD1, LAMP3, LGALS1, LGALS9, LY9, LYN, LYPD3, MDK, METAP2, MIA, MICA, MICB, MMP12, MMP7, MSLN, MUC16, NCR1, NECTIN4, NOS3, NT5E, PDCD1, PDCD1LG2, PDGFB, PGF, PODXL, PPY, PTN, RET, RSPO3, S100A11, S100A4, SCAMP3, SDC1, SEZ6L, SMAD5, SPARC, TCL1A, TEK, TFPI2, TGFA, TGFB1, TGFBR2, TLR3, TNF, TNFRSF12A, TNFRSF19, TNFRSF21, TNFRSF4, TNFRSF6B, TNFRSF9, TNFSF10, TNFSF12, TNFSF13, TNFSF14, TXLNA, VEGFA, VEGFC, VIM, WFDC2, WIF1, XPNPEP2
